Source: Rummagene, which extracts columns of genes from supplementary tables. Genes are given as human symbols even where the study used another organism, and not in the table's order.

Genes (149): LRRC31 TMEM45A CCL26 CDH26 CST1 ANO7 VSIG2 DOK1 SLC44A5 SCG5 BPIFA1 MZB1 GUCA2B CD69 TCN1 SLC6A14 PTHLH TPSAB1 ITGA10 SAA4 SLC47A2 KIT DMBT1 CISH PROK2 UTS2 RGS13 ALDH3A1 ALOX15 MS4A2 TPSD1 SLC16A9 CMYA5 PTGS1 CD1C LTF FHOD3 SERPINA3 KRT1 TMEM213 SLC24A3 B3GNT6 SCGB3A1 FAM20A UPK1B PRR4 FOXA3 CLDN10 SLC22A16 KCNA1 NOS2 C6 PLA1A CHI3L1 SLC28A2 RARRES1 DNAJC12 CEACAM5 STEAP4 CLCA1 CPA3 TFF3 AADAC LRP2 TFF2 FOLH1 TMEM200A CTHRC1 DHX35 TFF1 IGF2BP3 ERP27 C3 G0S2 WFDC1 FOSB CPNE4 SCNN1G ZMAT4 CXCL2 IL33R TOX CGREF1 ABO CSF3 UTP20 AHSG CTSG FCER1A GP2 ANXA3 KCNJ16 C8A AGR2 FKBP5 CD44 TRIM55 GSN ADRA2A FETUB SLC39A8 PRB1 MUC5B CAPN14 CYP4X1 PPP1R14A SAMSN1 POSTN SCGB1A1 NEURL3 MSMB HDC CD1A CCK MMP1 CTSC CD36 PGLYRP4 CST2 SHISA2 HSD17B2 GRP RGS7BP CLC CWH43 SERPINB2 SERPINB10 SLC9B2 PRB4 ITLN1 TIMP1 NEK6 GATA2 SPRR1B ZBTB32 DPP4 CYP24A1 KRT6A BMP8A EGFL6 RPRML MPPED2 CSGALNACT1 PHACTR3 TSPAN8 PTPRH SLC18A2 P2RY14 HPGDS
Column: mmc4.xlsx-DEG-gene

Genes (65): RGS7BP GSN PRR4 SLC24A3 VSIG2 ITGA10 CCK FOXA3 SLC16A9 TPSAB1 DOK1 PRB1 CTSC DNAJC12 GATA2 CMYA5 PTGS1 AHSG CDH26 ZMAT4 BMP8A DHX35 TFF1 ADRA2A WFDC1 CPA3 CLDN10 MPPED2 ALOX15 SLC39A8 FOLH1 CPNE4 POSTN CGREF1 AGR2 CST2 UTS2 AADAC B3GNT6 TFF2 PRB4 MS4A2 TSPAN8 ANXA3 ITLN1 TFF3 UPK1B P2RY14 MZB1 CST1 SLC6A14 DPP4 EGFL6 ANO7 SERPINB2 KIT NEK6 TPSD1 FETUB SERPINB10 TIMP1 C8A LRRC31 CTSG SLC18A2
Column: mmc4.xlsx-66genes-CLCA1

Paper: PMC10998110
